Paper: PMC3736805
Gene lists read by software from the paper's tables and supplementary files (Rummagene). Names were converted to human gene symbols, whatever the organism studied; row order is not kept.

Column: v1.xml-Table_1-Genetic_mutation; v1.xml-Table_2-Unnamed_0
Genes (12): GAN MFN2 GDAP1 HSPB1 LITAF GJB1 BSCL2 TRPV4 MPZ SH3TC2 MTMR2 NEFL

Column: v1.xml-Table_3-Genetic_mutation
Genes (12): SH3TC2 MTMR2 GDAP1 GJB1 NEFL MPZ HSPB1 BSCL2 TRPV4 LITAF MFN2 EGR2
